Paper: PMC2022670
Source: Rummagene, which extracts columns of genes from supplementary tables. Genes are given as human symbols even where the study used another organism, and not in the table's order.

Column: ehp0115-001460.nxml--Gene
Caption: However, in most cases, there was good correlation between the microarray analysis and Q-PCR (**Table 3**)  Q-PCR validation of selected genes from microarray dataPLK2SGKSE20-4BHLHB2CCNL1C8FWHES1FOSBDUSP2PPP1R15ANFKB1ANEU1DDAH1NFATC1NVKB1
Genes (12): BHLHE40, CCNL1, DDAH1, DUSP2, FOSB, HES1, NEU1, NFATC1, PLK2, PPP1R15A, SGK1, TRIB1

Column: ehp0115-001460.nxml--Gene_symbol
Genes (47): ACTC1, ARL4D, ATOH8, BHLHE40, BTG2, CBLB, CCNL1, CDKN1C, CTH, CXCL1, DDAH1, DUSP2, EDN1, EGR2, FKBP4, FOS, FOSB, HAS2, HES1, HEY1, HSPA6, JUN, MAFB, NEU1, NFATC1, NFKB1, NFKBIA, NFKBIZ, NR4A2, PAPPA, PLK2, PPP1R15A, RABGAP1, RASD1, RBBP6, RGS16, RRAD, SESN2, SGK1, SLC25A25, SPEN, TNFAIP2, TRIB1, TRIB3, TSC22D3, VCAM1, ZMIZ1
